Paper: PMC10309501
Source: Rummagene, which extracts columns of genes from supplementary tables. Genes are given as human symbols even where the study used another organism, and not in the table's order.

Column: hc9-7-e00197-s002.pdf-1-Unnamed_7
Caption: SUPPLEMENTARY MATERIAL
Genes (10): CD40 CD5 CD69 CD86 CR2 CXCR3 CXCR4 CXCR5 FCER2 SELL

Column: hc9-7-e00197-s001.docx-0-Marker
Caption: SUPPLEMENTARY MATERIAL
Genes (33): CCR10 CCR4 CCR6 CCR7 CD14 CD19 CD24 CD27 CD38 CD4 CD40 CD5 CD69 CD86 CD8A CR2 CXCR3 CXCR4 CXCR5 ENTPD1 EOMES FAS FCER2 HNF1A IL7R KLRG1 MME NCAM1 PECAM1 PTPRC SDC1 SELL TBX21
